Gene lists read by software from the paper's tables and supplementary files (Rummagene). Names were converted to human gene symbols, whatever the organism studied; row order is not kept.

Genes (8): BGN, COL1A1, COL1A2, COL6A3, GREM1, ID1, OR4N2, POSTN
Column: cancers-13-03361.nxml--Gene_ID
Caption: microarray data analysis revealed eight genes that were upregulated while 38 genes were downregulated (**Table 1**)  Altered genes in 2D and 3D co-culture of HNSCC cells with CAFs. Only the top 20 genes listed from the 3D experimentIVLCNFNKRT1DSG1KRT10MUC15SPINK5RPTNCLCA4SDR9C7SPINK7LIPKFOXN1BNIPLSCELSPRR1ACES1MIR203AOCLNKLK10

Genes (20): AMTN, BGN, COL1A1, COL1A2, COL6A3, CTSK, DCN, EDNRA, EMP3, FMOD, GREM1, HAS2, IGFBP5, MMP1, MMP9, PDGFRB, POSTN, SPARC, THBS1, TNC
Column: cancers-13-03361.nxml--Gene_ID_1

Genes (20): ADGRF4, CLDN4, CLDN8, CRABP2, CYP4F3, FRK, FYB1, GABRP, GBP4, GBP6, IDO1, KLK6, KLK7, KRT15, LIPH, MMP7, SPRR2A, SYTL2, TLR6, TMPRSS4
Column: cancers-13-03361.nxml--Gene_ID_2

Genes (19): BNIPL, CES1, CLCA4, CNFN, DSG1, FOXN1, IVL, KLK10, KRT1, KRT10, LIPK, MUC15, OCLN, RPTN, SCEL, SDR9C7, SPINK5, SPINK7, SPRR1A
Column: cancers-13-03361.nxml--Gene_ID_3

Paper: PMC8269044
